Paper: PMC9632162
Source: Rummagene, which extracts columns of genes from supplementary tables. Genes are given as human symbols even where the study used another organism, and not in the table's order.

Column: fimmu-13-984408.nxml--Gene
Caption: and neutrophils express SLC transporters and they play a role in their activated phenotype. **Table 1**  The role of SLC transporters in RA cells other than FLSSLC2A1SLC2A2SLC5A12SLC7A5SLC7A11SLC16A1SLC29A1SLC29A1SLC29A2SLC38A1SLC38A2SLC38A3SLC39A8SLC63A2
Genes (9): SLC16A1, SPNS2, SLC29A1, SLC7A5, SLC38A1, SLC39A8, SLC5A12, SLC2A1, SLC7A11

Column: fimmu-13-984408.nxml--Alias
Genes (6): SLC39A8, SLC38A1, SLC2A1, SLC5A12, SLC29A1, SPNS2
